Paper: PMC4435556
Source: Rummagene, which extracts columns of genes from supplementary tables. Genes are given as human symbols even where the study used another organism, and not in the table's order.

Column: v1.xml-Table_I-Gene
Genes (22): NTM, CIMAP1D, CEP78, GANC, FAM171A1, RIMS2, SKAP1, TRAPPC2, THTPA, TSHZ1, BCAS3, TTI1, SLTM, RGL1, JPH4, FHIT, KLHDC10, APOBEC4, TMEM132B, TMPRSS2, THBS4, MYO5B
